Paper: PMC5391920
Source: Rummagene, which extracts columns of genes from supplementary tables. Genes are given as human symbols even where the study used another organism, and not in the table's order.

Column: pone.0174995.s001.docx-2-Gene
Caption: 47 years and 498 controls (23.1% males, median age 53 years), Table A in **S1 File**  Table A. Characteristics of the study population. Table B. SNP selection. In bold all the SNPs genotyped. SNPs with MAF<0.10 were excluded from the analysis as were the SNPs with a bad sequence (*). From SNPs in high LD (r2>0.80; **) only one SNP was genotyped. a) Assay not available. Instead a SNP in high LD (r2 = 0.99) was genotyped, rs2518720. Table C. Statistical power of the TC association study according to Quanto 1.2 power calculation tool. Based on our study data we used a case-control ratio of 1:1 in phase 1 and 1:0.7 in phase 2, a baseline risk of 0.001, risk allele frequency between 0.1 and 0.5, odds ratio between 1.0 and 1.5, according to a log-additive inheritance model at a significance level of 0.05 (2-sided in phase 1; 1-sided in phase 2).(DOCX)  Click here for additional data file
Genes (6): TSHR, EGFR, IDH1, TP53, GNAS, SMAD4
